Paper: PMC7898339
Source: Rummagene, which extracts columns of genes from supplementary tables. Genes are given as human symbols even where the study used another organism, and not in the table's order.

Column: DTA-13-261.nxml--Gene_name
Caption: The predicted β**2**  In silico predicted activity for higenamine (predicted pXC50 ≥ 6)ESR2ADCY5HTR2AADRB2ESR1ADRB1ADRB3
Genes (7): ADCY5, ADRB1, ADRB2, ADRB3, ESR1, ESR2, HTR2A
